Paper: PMC11979715
Source: Rummagene, which extracts columns of genes from supplementary tables. Genes are given as human symbols even where the study used another organism, and not in the table's order.

Column: CNS-31-e70371-s004.xlsx-S4-mTORC1_Pathway-HALLMARK_MTORC1_Signaling
Genes (200): SHMT2, ELOVL5, PGK1, EPRS1, FKBP2, SLC1A5, CYP51A1, GPI, CD9, ELOVL6, SQSTM1, SLC2A1, BCAT1, PSAT1, BUB1, LGMN, NUPR1, NUFIP1, RIT1, PSMC4, IDI1, TM7SF2, NFKBIB, UBE2D3, NIBAN1, DDIT4, ADD3, SERP1, HMGCR, CORO1A, CTSC, PSMA3, STARD4, AURKA, CFP, BTG2, GOT1, WARS1, ATP2A2, GAPDH, HPRT1, PHGDH, PPP1R15A, PSMD13, SLA, PSMD14, GSR, NFIL3, PSMA4, ABCF2, PIK3R3, EEF1E1, RRP9, POLR3G, PPA1, ENO1, HMGCS1, EBP, MCM4, PSMD12, DDX39A, HSPE1, MTHFD2L, PFKL, MTHFD2, TUBA4A, ETF1, SCD, ASNS, ATP5MC1, HK2, CALR, QDPR, NHERF1, PSME3, SLC7A11, DDIT3, PDK1, PITPNB, GGA2, PGM1, ADIPOR2, SLC2A3, PLOD2, YKT6, ACACA, SKAP2, PLK1, ITGB2, VLDLR, SLC7A5, GCLC, INSIG1, CXCR4, MAP2K3, GLRX, PSMC6, TES, USO1, P4HA1, G6PD, PSMC2, PRDX1, ARPC5L, ALDOA, BHLHE40, CANX, FADS1, UFM1, RAB1A, COPS5, CDKN1A, PSPH, ME1, ERO1A, FGL2, RPN1, ATP6V1D, PNO1, NFYC, NAMPT, EGLN3, M6PR, TBK1, LDLR, IMMT, ACLY, SRD5A1, ACSL3, SERPINH1, CCT6A, HMBS, DAPP1, GTF2H1, RDH11, SLC37A4, ACTR2, HSPA5, HSPA4, CYB5B, DHCR24, PSMG1, TOMM40, LTA4H, LDHA, SDF2L1, IFRD1, AK4, PDAP1, NUP205, NMT1, CACYBP, EIF2S2, SC5D, SLC1A4, UCHL5, MLLT11, TPI1, IDH1, SYTL2, GSK3B, GLA, MCM2, FDXR, GBE1, CCNG1, TMEM97, ACTR3, DHFR, HSPD1, SORD, STC1, HSPA9, CDC25A, PNP, TRIB3, SQLE, TUBG1, PSMB5, SEC11A, GMPS, TCEA1, TFRC, RPA1, HSP90B1, PPIA, CTH, IGFBP5, XBP1, EDEM1, TXNRD1, UNG, SLC6A6, RRM2, CCNF, STIP1, DHCR7, SSR1, FADS2, IFI30

Column: CNS-31-e70371-s004.xlsx-S6-Tumour_Marker-gene_symbol
Genes (374): GPM6B, CLIC4, FABP5, ORC2, CDC25A, MAP1B, TCF12, CCNB1, CLU, CD24, CDC25B, HDAC1, TFDP2, SMAD4, GADD45A, TSPAN13, RTKN, CST3, ERO1A, NPPA, NKAIN4, CDKN2B, ATM, RNF13, NAMPT, SEZ6L, S100A16, S100B, KIF5C, E2F2, SKP2, RAMP1, MAD2L1, EP300, CUL1, RBFOX2, MCM4, LBH, OLIG1, IGFBP7, IGFBPL1, LDHA, CCNE2, ANAPC5, SHD, HIP1, NDRG4, GLCCI1, YWHAQ, E2F5, SLC39A14, PLOD2, CDC7, GSK3B, AKAP12, PGRMC1, ESPL1, INSIG2, TUBB3, NDRG1, GFAP, MAD1L1, DLL1, CCNA1, PHYHIPL, CDC45, PRCP, HSPA9, PCBP4, SLC2A3, DLL3, WWTR1, HEY1, GRIK2, MCM2, CDC14B, ENO2, GADD45B, E2F3, PTTG2, TNS3, MT1E, E2F4, DCX, ABL1, NRN1, CDKN2D, SKP1, YWHAH, NLGN3, A2M, AGT, SLC2A1, ADGRG1, ADM, PFN2, LGALS3, NXPH1, BUB3, CDKN2A, OMG, FIBIN, MT2A, PKIA, GATM, TNFRSF1A, TIMP1, GJA1, CCNB3, GOLT1B, NREP, SPP1, HOPX, GPR37L1, YWHAG, FN1, TRAM1, SCRG1, TMT1B, ANAPC4, PLPP3, CDC6, MGST1, CDK2, CRABP1, SMC1B, MT3, ZBTB17, SQSTM1, YWHAB, SERPINE1, ATF3, CCND1, NSG1, LRRN1, ANAPC13, CDK1, ANAPC1, CCNH, BNIP3, SOX11, RBL2, NPC2, WEE2, KIF5A, PTTG1, S100A11, CEP170, CDKN1B, SPARC, ORC1, SMAD2, PLAAT1, SFN, WARS1, PGK1, GPR17, ATP1B1, SOD2, SOX4, MGP, RB1, TAGLN2, SMC1A, EMP3, ANGPTL4, CCNB2, TFDP1, YWHAZ, STAG2, ELAVL4, SERINC5, DDIT3, P4HA1, VIM, BUB1, BCAN, ELMO1, FGF12, MAD2L2, ANAPC2, BTG2, HSPA5, AMOTL2, ATP1B2, CDC26, SERTAD1, CHEK1, CDKN1C, TSPAN7, C1R, EDNRB, MARCKSL1, GDF15, PSAT1, PAK3, EFEMP1, STMN2, S100A10, STMN4, ORC5, ANAPC10, ABAT, FXYD6, PLP1, SERPINA3, SMC3, RBX1, LGALS1, GNG3, CDK7, CHD7, ATR, DBF4, GFPT2, ANXA2, RPL21, DPYSL3, CCND2, PTPRS, EMP1, APOD, CDC23, LMF1, MYT1, SLC6A6, TP53, DYNC1I1, YWHAE, CADM2, HES6, MDM2, FNBP1L, DBN1, CDC27, RAB31, EGLN3, SIRT2, C3, RCAN1, IFITM3, MT1X, HEPN1, BEX1, MCM3, MLLT11, XPOT, PMP2, PACC1, TAGLN3, SCG3, SCD5, TGFB1, LIMA1, DDAH2, C1S, NFIB, P2RX7, DBI, PPP1R15A, AQP4, WEE1, ANAPC7, PKMYT1, PLP2, TCF4, CD44, PLLP, BNIP3L, DLX5, PCNA, CDC20, CNTN1, MCM5, CCND3, MYC, SEZ6, SMAD3, ATP1A2, ETV1, UFM1, HILPDA, FTL, ACTN1, CDK6, MCM7, BLCAP, SNAP25, ORC6, ANXA5, NEU4, E2F1, TUBA1C, MEST, BUB1B, FZR1, STMN1, CHEK2, TRIB3, THY1, ALCAM, CD200, MAP2, ASNS, TGFB3, RND3, CDKN1A, TTYH1, PLK1, EPB41L2, DNAJB9, RBL1, CDC14A, CA10, MCM6, VCAN, ASCL1, DPYSL5, CDC16, JPT1, HERPUD1, TUBA1A, PCDHGC3, BCAS1, NNMT, CREBBP, FABP7, PFKP, CCNA2, GADD45G, SEPTIN3, CA9, CCNE1, ORC3, TCIM, EPAS1, TGFB2, ANXA1, ORC4, PRDX6, CDK4, PMP22, SERPING1, APOE, PTPRZ1, TUBB2A, SPARCL1, F3, TNR, SLC1A3, TTK, GSN, GBE1, CDKN2C, NDRG2, MLC1, PLTP, CHI3L1, RAD21, CNP, CTSB, CDC25C, STAG1, ANAPC11, NSG2, PLPPR1, NFIX, UCHL1, IGFBP3, PON2, CLIC1, LHFPL3, HDAC2, PRKDC
